Gene lists read by software from the paper's tables and supplementary files (Rummagene). Names were converted to human gene symbols, whatever the organism studied; row order is not kept.

Genes (90): FBXW11, RSRC2, MAPRE2, SLC12A6, NELFE, KDM4C, RUNX1, TNK2, RELT, GUSB, ZNF292, MAP2K3, KLF15, SPNS1, SMIM11, HDAC2, MRAS, SNRPA1, PEBP1, PIGU, PARP9, TTC9C, DDX49, GSPT1, KLK6, STOML1, RTN3, PDHA1, MED8, OGG1, RPS28, ZNF436, SERTAD3, LIMS2, PTGS1, TSC22D4, METTL9, ZC3H10, TBC1D2B, E2F3, LCOR, HADHA, HSPD1, TAF11, LY86, ZFPM1, NEK8, RAB17, SALL4, GET4, MUC1, ISCU, PHAX, TRAPPC6A, PLEKHJ1, TLK1, SCFD1, NDUFB10, NRDC, NDUFA8, CXXC5, NR4A1, HSPA9, H2AX, UBE2M, KIFC1, ZC3HC1, PSMB3, STAM2, FADD, F10, MINPP1, KRAS, MRPL48, NUP58, HDAC11, TRAF3IP3, SMNDC1, FTH1, VDAC3, WTAP, RAB8A, PTK6, MRPL28, GOT2, RPS13, TNFSF13B, RALA, GUCA2A, MAP4K1
Column: srep17386-s2.xls-S5-Unnamed_31
Caption: Supplementary Tables

Genes (86): CYB5A, MAPK6, FXR2, SCYL3, ZMIZ2, ZNF276, RPS29, RAB30, NOL11, NR4A2, MRPL44, NOP58, SNRPB2, MTERF3, FEM1A, PSMD11, HNRNPUL2, MARCHF2, LRWD1, TAF12, HMBS, SMAD2, MYL6, RBM12B, IARS1, TRAPPC6B, F3, KPNA2, TET2, FGF1, MEPCE, ZFP36L1, GXYLT1, VPS11, STK4, PDK2, POLDIP3, GNE, NDUFB5, HLA-B, MRPL50, ZNF212, DGKZ, SMPD1, CNOT12, UFC1, HIF1AN, TPSAB1, RBM8A, SCNN1A, RBM47, MDK, RABGGTA, MAPKAP1, LAPTM4A, PODXL, LAMA2, KLK7, TMEM203, USP18, HSD11B1, NUTF2, NPLOC4, SLC48A1, KCNK3, SET, POLR1D, LRPPRC, FLOT1, POFUT1, PLEKHM2, E2F4, SHKBP1, SNRNP200, RRAGC, MYH14, TCEA1, THOC6, MRC2, HADHB, MDP1, VAV1, USP31, RBBP8, LDHB, RPS14
Column: srep17386-s2.xls-S5-Unnamed_32
Caption: Supplementary Tables

Genes (82): KRT19, TFPI, HNRNPA3, EFNA5, LEPR, HR, YTHDC2, OSTF1, FBXW5, SMAD3, TRIO, NDUFB6, TCEA2, HARS1, IDH1, ROBO4, CNOT9, NXT1, POLR2L, NID1, ZNF142, RPS3, GSTM4, SFI1, POLG, SEC16A, SERPINE2, RSRC1, HOXA5, MTHFR, LBR, MRPL54, MRPS22, TNFAIP1, ZG16B, MCM3, DLD, MAD2L1, HSPA1A, NOL9, SMYD4, NELFA, DEFB1, TNFRSF10B, DENND2B, HMGCS1, VTA1, POLA1, LIMA1, NUMB, RHOV, MYL12A, FRAT2, MTR, SNRNP70, LDLR, MARK2, FNDC5, KLC3, MCM7, RPS15A, UBE2G1, VPS13A, FOXC1, TAF15, MS4A1, TRAPPC9, NUP42, TOPORS, SYNRG, ZNF346, SLC35B2, RIF1, SAMD9L, GALT, POLD1, NR4A3, PLA2G10, HSPG2, MBTD1, RBM6, RBM8A
Column: srep17386-s2.xls-S5-Unnamed_33
Caption: Supplementary Tables

Genes (77): TRAF7, GLYCTK, OPTN, SEMA4B, MARCKSL1, TOR1A, IER5, ING2, MLLT10, SIRT1, PSIP1, YTHDF2, TCF7, RPS6KB2, PAK4, RPS2, SNRPA, PTGES2, MAD2L2, TNFRSF12A, HLA-B, SP2, RPS6, SPAG16, PAIP2, FTCD, NAA50, MCM7, SCOC, SNX27, SPATA2, TLE4, FUNDC2, PFKFB3, MYLIP, PORCN, MRPS10, PSMB5, RPUSD3, STAU1, NELFA, HYOU1, LTBP2, LMO7, RPS3A, METAP2, POLE, MRPS23, PLEKHA6, NISCH, NPR1, HSPH1, NTAQ1, MECOM, TAF1C, THBS2, TRPC4AP, GSTO1, NDUFB9, HPCA, MLF1, FHIT, DLST, LIMK1, SMAD4, SENP3, SIK1, YAF2, GEMIN8, TXNRD1, ZDHHC4, ELK3, PCK1, PARP3, HNRNPH3, EHD1, IGFBP3
Column: srep17386-s2.xls-S5-Unnamed_34
Caption: Supplementary Tables

Genes (75): FKBP1A, MET, MRPS11, NAPG, SERPINA1, HSF4, TTC17, KCNAB1, NDUFS3, GBP3, POLL, TMEM214, UBE2F, JADE1, ZMYND8, ZC3H4, PRKD2, NCKAP1, MDN1, P4HA1, TBCCD1, HIF1A, SLC16A1, KIF2C, RPS6KB1, GATA1, TM4SF1, SPATS2L, GORASP2, TLR10, TMEM109, PIK3R3, PSMD4, EPB41L5, SNRPA1, PNKD, PELI1, PYCR2, SEC62, LPIN1, NDEL1, PRMT2, KDM1A, IGFBP5, TNFRSF1A, PRKCI, RPS26, OGA, SLC39A1, SPN, SNRPB, MON2, FAM234A, SPRED2, ZBTB38, GNPDA1, TAF1D, PCOLCE, MAP3K4, DNAJC30, QKI, PPP1R15A, MAP7, STAT1, IKBKE, TOR1AIP2, PIM3, YRDC, HNRNPF, LMTK2, ENC1, SIK2, TRIM25, MRPS27, SMAD6
Column: srep17386-s2.xls-S5-Unnamed_35
Caption: Supplementary Tables

Genes (75): ZNF584, SYMPK, SCP2, THAP4, MLF2, PINK1, MIER1, ELOB, NDUFS7, YTHDF1, PRF1, LYZ, MTHFS, TAF5, VEGFA, TPD52L2, DPF2, UBL5, MVP, IL34, TLR5, TSLIG1, ERCC5, PPP3CC, GIT1, HIP1, MRPS2, ESRRG, TRAF7, GPAA1, TNFRSF9, NDRG1, SNRPB, TM9SF4, NAT10, LARS1, KDM5A, SMU1, SNRPG, RBM15B, MPZL1, KCTD12, POLR3E, SLC40A1, MRPS5, SH2B2, PADI2, MAP2K6, KIF4A, PLAUR, MLH3, RAN, MRPL38, TRIM5, KCNH2, FXYD2, VPS36, SMURF2, VPS18, PTGES, SUMF1, LRCH3, TRAF1, ITGA2, RPTOR, NEK3, GFM2, RPS4X, PDGFRB, TCERG1, PLXNA2, GPBP1L1, PPP1R15B, RBM39, RADIL
Column: srep17386-s2.xls-S5-Unnamed_36
Caption: Supplementary Tables

Genes (72): TMEM9, TSPAN12, NCBP2, SOX9, NFIL3, TAF4B, STT3A, NDUFV3, PTGER1, KLHDC2, SH2D4A, ETS2, TOR1AIP1, SH2B3, KNTC1, HLA-DQA1, PLCB3, PLOD1, MKLN1, PPM1F, THBS2, RNGTT, PYCARD, EXOSC6, RNF4, GPN1, IRAG2, TRAF3IP3, MSH2, USP18, UBE2D3, GPRIN2, PDLIM2, NFAT5, UCHL3, GTF2H1, KCNC2, TRADD, KEAP1, RPLP0, LAGE3, TNFSF11, POLG, DUSP6, ZNFX1, SMG1, PRKDC, SNRPB2, RPS5, TAF5L, GPT, PRKCB, MLPH, MAP3K3, POR, RCAN1, MYCBP, ZFP36L2, UNC5B, MAST2, VPS52, GABRB3, ZNF687, ZBTB43, SNX6, LRRC59, ITGA5, MRPS30, MTG1, RANBP1, MTCH1, NDC80
Column: srep17386-s2.xls-S5-Unnamed_37
Caption: Supplementary Tables

Genes (69): TAF6, TRIM22, NCALD, PTPRC, PLXDC2, RRAGD, RAD1, RPRD2, QSOX1, TRAF1, KCNC3, MTMR11, LAMB1, MAP3K7, MRPS35, LMNB1, NGEF, ELOC, POLD1, MYO1E, MAD1L1, TMPRSS3, PRMT3, NDUFAF1, MXD3, TNFAIP6, RPS9, EIF1AD, SHC1, SELPLG, FASN, NONO, NHP2, TTLL5, HK2, TECR, TBK1, HP, TRIM21, RGS2, LSR, MAFB, TGIF2, GTF2H4, PPA2, TCERG1, ZNF655, NEK2, LTA4H, ZMYM2, SPTBN4, UBE2D4, PXMP2, NEK6, TPM3, SMG5, WIPF2, RANBP2, MSLN, ICE1, PLOD2, UBA52, UVRAG, TENT5C, HMGB1, GRPR, RASA4, GAD2, NQO2
Column: srep17386-s2.xls-S5-Unnamed_38
Caption: Supplementary Tables

Genes (67): RBM27, YARS2, MAPRE1, PBRM1, EIF4H, TRA2B, NOC3L, MACROD1, FGA, RAD1, TNFSF4, NDUFAF3, RPSA, RANBP9, NRBF2, TFEB, HCFC2, NLRC5, LMNB2, RO60, PRR14, RHOB, UBE2G2, WDR89, MAP3K8, RBPJ, MRPS7, MYO1A, MBD4, UBP1, TMBIM4, KHSRP, HOXB2, NEK7, TARDBP, SASH1, RSBN1L, HMGN4, PLPP3, IKZF5, P3H1, NES, HMOX2, NCOA5, TRAF3, TARS2, NSUN5, RIOK1, TAF7, SURF6, VIM, MAP3K5, NET1, GADD45G, NONO, PPIP5K2, SLC4A1, UBE2E3, SKIC2, RANBP3, KRT10, PRR5, TK1, TMEM25, GCHFR, ZNF136, UBAP2
Column: srep17386-s2.xls-S5-Unnamed_39
Caption: Supplementary Tables

Genes (63): HPS6, PEX13, MT1G, OGT, RANGAP1, ZFC3H1, PARP4, HCN2, MRRF, NR2C1, SIVA1, RHBDF1, TRAF3IP2, MAD2L1, SEC23IP, PRRX1, TXNL4B, PCYT2, FGFR2, UBE2H, IP6K2, PRR11, RAD50, WASL, TCF7L1, GAS2, RTN4, NBL1, LOXL1, URB2, S1PR1, NDC1, TWIST1, SFRP1, TRIP4, UBE2G2, TNFRSF17, TMEM14C, MAT2A, HOXC6, MBTPS1, RPL37, TRIM59, USP3, NUBP1, NPAS4, TMSB10, SRRT, MARK4, NOL12, NUBP2, ZNF175, KLF16, ITGA6, RILPL2, TAF8, MARCHF8, NDUFS1, SIRT2, GSR, EMG1, PPP1R3B, PAK1
Column: srep17386-s2.xls-S5-Unnamed_40
Caption: Supplementary Tables

Genes (62): MIF, PAXBP1, RNFT1, ZNF133, PPM1A, SLC25A13, NSUN2, TGFB1, KBTBD4, TPRG1L, TAF9, SEL1L, FGFR3, MDM4, TRPM2, U2AF1, NFKBIL1, TRIM24, ZMYM4, SCAMP5, PAK6, TYMS, CCN4, HDAC9, SDC4, TNIP1, MICA, MARCHF9, SPNS1, RAD9A, MTERF3, TUBD1, ZNF639, RCC1, NUP85, RIDA, PSME4, UBE2L6, MIER2, FAM131C, HINT1, PIAS2, MAVS, HRAS, ORMDL1, SCD, PTK2, PYM1, PYGB, PDLIM3, MAN1A2, NRF1, MTMR14, PARVB, TRAF4, LGALS8, UCP2, RUFY3, SHE, KCNAB2, SEC14L1, PDRG1
Column: srep17386-s2.xls-S5-Unnamed_41
Caption: Supplementary Tables

Genes (60): VAV2, SLC2A3, TRPC4AP, PREX1, UBE2S, PIM1, SLIT3, TMBIM6, SCARF2, NGRN, U2AF2, RBMS1, PFDN1, S100P, RAD23A, MNT, PPFIBP2, GGCX, MPG, IFI27, HNRNPA1, KDM6A, PBX1, TBP, UACA, SEC16A, ZNF92, MEGF8, KCNN4, MTPAP, TRIAP1, ZNF689, TNRC6B, KHDRBS1, OTUD7B, PTPRH, PFN2, SSR2, FGG, PARVG, NDUFS6, MTCH2, NEU1, RETREG2, UROD, SH2B1, MEF2A, SDC1, VAV1, HSPE1, UGGT1, MLEC, WSB2, UBE2Z, PTEN, MAML1, PARD6A, ROM1, SEC13, SCO2
Column: srep17386-s2.xls-S5-Unnamed_42
Caption: Supplementary Tables

Genes (55): ITGB3BP, MTIF2, TOB1, MEF2C, PBX3, THAP7, NAA20, PRPF8, RBM4, VPS53, UBL5, UBE2T, PIP5K1C, UTP6, SETX, FGL1, RFX7, KEL, PCYT2, LIN52, KATNIP, SEPTIN11, SEC31A, SERPINF2, NCAM1, NLRX1, MXD1, TMEM11, WDR74, SORBS3, TBPL1, UBE4A, MRPL57, NIP7, LGALS3, SSH2, SNX12, MMUT, P4HA3, POLA1, SDCBP2, MEX3D, FBXO33, GGT7, PIH1D1, SLPI, ZC3H7A, PXN, PREP, PLCB4, SDC2, HRH3, RECQL4, PCID2, ZNRF1
Column: srep17386-s2.xls-S5-Unnamed_43
Caption: Supplementary Tables

Genes (53): MXI1, PSMG2, FXYD2, PIK3CD, SERPINB5, NGRN, MLF1, RECQL5, UBOX5, TRIM33, MAF1, CMTR1, SLTM, MRPS14, NASP, MYOG, UNC13D, TP53RK, SNX8, SAMD9L, TANC2, LIMK2, PDXDC1, MYH9, WDR18, PLIN2, LLPH, POLR3B, NCAPD2, VPS29, WBP4, MEAK7, KAT5, GNAS, SOCS3, NOP56, ZWILCH, TOMM22, PRKAB1, PCDH9, SELL, PPAN, STAT5B, IGHMBP2, YIPF2, RAI14, ZBTB35, NIPSNAP1, POLD4, PALLD, SFRP2, SYVN1, SEH1L
Column: srep17386-s2.xls-S5-Unnamed_44
Caption: Supplementary Tables

Genes (50): PTBP2, PPP1R13B, NCAPD3, WWOX, NR2F2, PIP4K2A, NACC1, MSL2, RFC1, UBE2C, MED4, PSMB1, SBNO2, PREB, WDTC1, SERPINB2, WDR11, SRBD1, PDIA3, NEIL1, KATNAL1, UHRF2, GRK6, TOMM40, TBL1X, SH2D1A, OSGEP, GDF5, SGK1, MAFK, UBTF, PLK3, KLF11, METTL1, PARK7, PDE4A, SYNE2, ZNF227, NAA50, PTCD1, RGS4, SYNM, PRKRA, TTYH3, TRIB1, GATM, NSMAF, RALGPS1, TEK, ITGA2B
Column: srep17386-s2.xls-S5-Unnamed_45
Caption: Supplementary Tables

Genes (48): MFAP1, SH3GLB1, LASP1, ZNF33B, ZNF207, UBR3, RFC2, SEC11C, SERPINB3, KLHL20, NDUFA7, NECAP1, MYCBP2, WEE1, GGT1, RAB3GAP2, KLC3, PSMA3, VNN2, PKN3, ZNF638, PDE5A, PTPN2, PCSK6, PDPN, TXNIP, THY1, ZNRF1, NSUN4, MGA, NEU4, NOP53, NFKB1, SLC2A1, TFEB, PUS1, HEYL, PREPL, RAPGEFL1, PSMC5, PCMT1, PRKAA1, TNS2, SH2D3C, TP53BP2, MARK2, TPP1, OXA1L
Column: srep17386-s2.xls-S5-Unnamed_46
Caption: Supplementary Tables

Genes (45): PARS2, PLCG1, RFC5, PDCD5, SNUPN, GNAI2, IL4R, ZBTB11, MBTPS2, VDAC2, SEMA6A, LRRC61, USP13, PDIK1L, TMED1, PRKACB, PLSCR4, TRIM47, TGFBI, ZNF76, PRKAB2, RMI1, TPST1, RDX, NFKB2, NF1, RPUSD3, TGFBR2, NUDT1, NOM1, MLX, LAMA4, MNDA, KRABD3, SLC7A5, MYOF, SNAI1, SIT1, PUF60, ZNF8, ZNF331, PSMA6, PELP1, PLXDC1, GJB1
Column: srep17386-s2.xls-S5-Unnamed_47
Caption: Supplementary Tables

Genes (41): RUSC1, RBM12, TGIF1, NADK, PDSS2, SSH3, SLC7A7, GNAO1, SRP19, TRMT6, PPP1R10, SLAMF6, NOSIP, UTRN, TRAM2, PHB1, PDIA4, MYBL2, PLD1, RPUSD4, NMT1, POLR3D, RAB40C, ZEB1, MTMR4, ISL1, RNF34, GLS2, MLST8, LUC7L2, PTPRE, PFDN5, NFKBIA, SMYD4, UGDH, OBSL1, PRMT6, KRR1, LTBP4, USP30, RNF8
Column: srep17386-s2.xls-S5-Unnamed_48
Caption: Supplementary Tables

Genes (40): SEMA4G, RAD51C, PPP1R8, PYGL, NFKBIB, TNFRSF1B, SUPV3L1, RBM17, MYNN, MAD2L1BP, VASN, SLC16A3, NOC3L, TSEN54, NMU, PLEKHG2, GRB14, LENG1, TLN1, NAV2, MAPK1IP1L, RCAN2, VWF, PES1, PTPN11, PPIC, RPS6KB1, SNX19, PICK1, SRPRB, OSBPL8, USP48, GRAP2, TSPAN1, MYL11, OTUB1, RPA1, PMPCA, USP5, CEP126
Column: srep17386-s2.xls-S5-Unnamed_49
Caption: Supplementary Tables

Genes (40): PFAS, WDR41, NPDC1, LIN37, NFKBIE, RBM7, RFXANK, PXMP4, S100A9, GSTA1, RSRC2, TRMT61B, SH3BGRL2, TWIST2, NDE1, NCLN, MEAF6, KIF5C, PEDS1, NOLC1, SSR1, PPIA, PLA2G4F, MAFG, NUP155, ZNF32, PAFAH1B2, GTF3C1, RABAC1, STK17B, VCPIP1, TNPO1, SUPT5H, VPS35, GATD1, RRBP1, PRDM1, ZBTB40, PMPCB, SEMA7A
Column: srep17386-s2.xls-S5-Unnamed_50
Caption: Supplementary Tables

Genes (38): TOM1, ZNF398, PLCD3, RAB35, MRPS18B, SETBP1, NRP2, LRCH3, NUSAP1, RAB6A, SSR3, PGD, RECQL5, PINX1, NUDCD2, STOM, XDH, KMT5A, PDHB, SENP1, POLDIP2, SYNE1, HAMP, MAN2A2, KLF10, RABIF, ZNF512B, ZG16B, PBK, NEDD4L, SLC9A1, RP9, GTPBP1, SMC1A, TRUB2, NKIRAS2, TNPO2, RBBP4
Column: srep17386-s2.xls-S5-Unnamed_51
Caption: Supplementary Tables

Genes (36): TPM4, PPP6C, PAICS, PITPNB, RCC1L, RAC1, LTB4R, OXSR1, SIK3, SUMF2, LETM1, RAD52, PPOX, TPR, XRN2, RNMT, SURF4, PDIA6, SEPTIN9, NFATC2, SH2D3A, HNF1B, SMPD3, RPL26L1, PRDX5, STX16, HECW2, RCN3, PAK1IP1, REPIN1, MRPS31, MTMR6, ZNF521, RHOT1, TEX2, PCNA
Column: srep17386-s2.xls-S5-Unnamed_52
Caption: Supplementary Tables

Genes (34): RFX5, HPN, TRIP6, RALBP1, PRKAB1, NFATC4, RAMP2, UBR5, RPS19BP1, SLC29A1, PARP12, PPIB, PTCD1, RRM2B, TDP1, NAB2, TLR10, TRMT61B, HEXIM1, PRDX1, PKMYT1, LRP6, SPTBN1, SOD3, ZC3H18, PCM1, SLBP, PARN, FASTKD4, LZTS1, MRM3, MVK, PDXK, SERPINF2
Column: srep17386-s2.xls-S5-Unnamed_53
Caption: Supplementary Tables

Genes (34): RAB1B, RNPS1, PHKG2, ZFHX3, TIPARP, RASGRP2, MAP2, TM9SF1, PTCD3, SLC39A6, PGS1, PTRH2, MYO1F, USP9X, POC1B, SPHK1, STK17A, SPAG9, PDK1, NAT9, SF3B5, MAN2C1, PRKDC, RREB1, IDH3B, PDCD6IP, RHOA, NSL1, IFT57, VRK3, TUBA1B, SLC3A2, SCAMP1, TES
Column: srep17386-s2.xls-S5-Unnamed_54
Caption: Supplementary Tables

Genes (34): MAP3K10, MAP2K1, RHOH, PGAM1, INO80C, SRPX, RAB11A, INTS4, XDH, PDZD11, ZNF281, PPP1CB, PUS7, COXFA4L2, SACM1L, STIM1, PKIA, STIL, NELFCD, RAX, RAB7A, USO1, TOR1B, NARS1, PER3, SHARPIN, TUBA1C, RER1, TACC2, SDHA, XPO1, TGFBI, SAP30L, PIGC
Column: srep17386-s2.xls-S5-Unnamed_55
Caption: Supplementary Tables

Genes (33): RNASE6, PHF14, SART1, REXO2, SSBP2, SUFU, PFKFB2, PRDX2, VTI1A, TCF7L2, SNAP29, LENG8, XPOT, TMEM41B, RCOR2, RNASE1, SEC24A, TP53, PIP4K2B, MAPK11, PMAIP1, PPP1R11, NEU4, VCAN, REL, RAB14, WHR1, SERPINB5, SNU13, ZNF703, MATR3, TUBB3, KCNJ15
Column: srep17386-s2.xls-S5-Unnamed_56
Caption: Supplementary Tables

Genes (32): ZNF740, SEH1L, CCN4, VPS25, TFF1, MEIS1, TP53BP1, PML, PLEKHA7, RDH5, RELB, RNF149, STARD13, PURA, RND3, PHLDB2, MDC1, XCL1, PRMT5, RPS11, LZIC, SLC16A4, POLR2C, SUPT4H1, OFD1, RAB5C, SNRPB2, SIN3B, KIF3B, TNFRSF14, STK40, NLE1
Column: srep17386-s2.xls-S5-Unnamed_57
Caption: Supplementary Tables

Genes (30): RANBP1, KIFC3, SREBF2, SF3A2, TP53I3, TACO1, MAF1, MEIS2, RIPK3, RPS19, OAZ2, RAB11A, SVEP1, TNPO3, WDR1, PPFIBP1, SEMA4A, TFIP11, SIRT7, PRC1, SRP9, MEGF11, RIN1, OGFOD2, PRSS23, PNO1, SERPINH1, POR, TFF3, YIPF6
Column: srep17386-s2.xls-S5-Unnamed_58
Caption: Supplementary Tables

Genes (30): SF3A3, RPS6KC1, RB1, HACD3, ORMDL3, RACGAP1, SH2B2, DYNLT2B, KLHDC9, EIPR1, TGFBI, RNF213, TPRG1L, RRM1, POU2F2, MAP2K2, MVK, TEAD1, SLC25A11, PPP1R3D, TMX4, YWHAG, PRPF19, TIFA, TIMM10, SNAI2, RPL32, MEST, ZNF587, ODC1
Column: srep17386-s2.xls-S5-Unnamed_59
Caption: Supplementary Tables

Genes (28): LHPP, RPL36, THAP5, MLLT6, PRCC, RAD21, TLK2, TOM1L2, S100A11, SF3B3, SERTAD1, SLC25A20, ATP5MK, BLTP3A, RANBP6, SLC25A3, TM4SF20, WRN, TIMM13, PSMD1, RUNX3, MYBPC3, RNF220, PBLD, PTPN3, THBS1, MGST3, PAFAH1B3
Column: srep17386-s2.xls-S5-Unnamed_60
Caption: Supplementary Tables

Genes (27): PLEKHA4, SPRYD3, ZFPM2, MTMR9, RASSF4, RNPEP, TIMM22, TMPO, SNAPC3, LOXL4, TOP1, XPO4, PCSK5, PRPF40A, SEC11A, SFPQ, SARAF, ST6GAL1, XPC, RAI14, PTCD3, RAD51, TRAK1, USP15, S1PR2, MLLT3, MYOZ3
Column: srep17386-s2.xls-S5-Unnamed_61
Caption: Supplementary Tables

Genes (27): NDFIP1, RASAL3, TIMM9, LRG1, TRIP10, SRRT, THAP5, RUVBL1, PTPN14, VAMP2, TRIM37, SH3BP1, RALGAPA1, XRCC2, SERBP1, MUS81, PRR5L, RASSF5, SMARCA4, PDE9A, TSEN2, SF3B6, DISP3, SPIB, TRIM2, XPO5, MYT1
Column: srep17386-s2.xls-S5-Unnamed_62
Caption: Supplementary Tables

Genes (27): YBX1, PTPRS, NCR1, TPRKB, XRCC5, PTPRG, STMN1, STXBP3, SNRNP200, TSEN34, PDLIM7, ZBTB20, UNG, RHOBTB3, MYO9A, NDRG2, RUVBL2, RC3H2, MCCC1, TUBA4A, SNAPC3, SLC12A3, TTBK2, RGS3, PTGIR, SHMT2, TRPM4
Column: srep17386-s2.xls-S5-Unnamed_63
Caption: Supplementary Tables

Genes (26): SNRPA1, RANBP10, ZC3H11A, NEUROD1, QTRT2, SAMHD1, UPF2, TXNRD2, SIRT3, ST13, RAB27A, ZNF10, PGLS, NCR2, MZT2B, RNF167, SKIC3, UBQLN1, SOD2, MON1A, SLC25A6, TFDP1, RPS7, TARBP2, WT1, VASP
Column: srep17386-s2.xls-S5-Unnamed_64
Caption: Supplementary Tables

Genes (25): VAV1, MST1, SCNM1, UBE2L3, ZER1, SH3RF2, SAMD4A, VIL1, SMAD7, STXBP2, ROGDI, PHLDA1, UQCRC2, SOX4, NKX2-2, ZSCAN18, SMYD2, TGFA, USP25, TAGLN2, ZBTB21, RAC1, NCOA6, RNF10, NFX1
Column: srep17386-s2.xls-S5-Unnamed_65
Caption: Supplementary Tables

Genes (22): UFD1, SNAPC2, RPP14, NUCKS1, ZNF302, SAMSN1, TAB1, NFS1, STRN3, VAMP4, SMC4, TSPYL2, TALDO1, MTMR12, ZNF175, NKX2-3, XK, SEC23A, RARS1, PHYHIPL, RPH3AL, TIMP2
Column: srep17386-s2.xls-S5-Unnamed_66
Caption: Supplementary Tables

Genes (21): PLAC8, TOB2, XRCC4, SEC23B, ZNF622, SNRPD1, SOX15, RFX1, TARS1, NPDC1, RSL24D1, VGLL4, NHEJ1, TMEM120A, ZNF451, RPLP1, OSBPL5, UQCR10, SCAMP2, NPNT, TAB3
Column: srep17386-s2.xls-S5-Unnamed_67
Caption: Supplementary Tables

Genes (20): TRIB2, ZYX, SCAP, SS18L1, S100A8, NIPBL, RFX2, NUP188, SFN, TANK, ZFYVE27, PLEKHM2, YIPF4, PDCD1, SEC24C, TFRC, SPAG5, NPTX2, TMEM131, VPS28
Column: srep17386-s2.xls-S5-Unnamed_68
Caption: Supplementary Tables

Genes (18): RHOA, PLSCR1, PLEKHG2, TBK1, STAC3, SIK1, SEC22B, STAMBP, NUB1, ZCCHC8, TNIK, NRCAM, SAT1, TKT, OGDH, SECISBP2, ZNHIT3, TXNL4B
Column: srep17386-s2.xls-S5-Unnamed_69
Caption: Supplementary Tables

Genes (17): KMT5C, NUDCD3, ONECUT2, SHMT1, TRAF6, TPM3, U2AF2, PPIL2, ZFP91, SIPA1L3, SLC25A1, TACC1, SCO1, OSMR, PRUNE2, RNF141, TIMM50
Column: srep17386-s2.xls-S5-Unnamed_70
Caption: Supplementary Tables

Genes (17): TMEM43, SQSTM1, SLC35B2, TRMT112, SLC11A2, TAOK2, NUMB, ZFR, RRAS2, TPP2, TACC3, PAH, PTGER1, UBL5, SERPINB9, P2RX4, PSG1
Column: srep17386-s2.xls-S5-Unnamed_71
Caption: Supplementary Tables

Genes (17): TIPE1, TBL1XR1, SART3, SH3YL1, PTGES, SMYD3, SLC27A2, TPRN, TCF19, VAPA, PAM, SSBP1, PAF1, TSN, PANK2, RAB21, ZMYM4
Column: srep17386-s2.xls-S5-Unnamed_72
Caption: Supplementary Tables

Genes (16): TNFRSF1A, SATB1, PUM1, TCAP, PAX6, TPT1, VCL, SPHK2, PARP2, RAB5B, PAH, SIRT6, SSH1, TSNAX, SPR, TIMELESS
Column: srep17386-s2.xls-S5-Unnamed_73
Caption: Supplementary Tables

Genes (16): UCHL1, THOC1, RAB37, PAIP2B, PCDH17, TRADD, SPEN, TECPR1, PCGF1, SPOP, SKP1, VARS1, REXO1, TROAP, VEZT, ITPRID2
Column: srep17386-s2.xls-S5-Unnamed_74
Caption: Supplementary Tables

Genes (16): WBP4, POLR1F, YARS1, SYTL2, SYNPO, SMNDC1, SPRY4, TRPC4AP, RBPMS, PCP4, TIA1, ZDHHC6, TMPRSS13, PEX14, RHPN1, PDE4D
Column: srep17386-s2.xls-S5-Unnamed_75
Caption: Supplementary Tables

Genes (16): PHC3, UBE2T, WDR45B, TNS3, PHF19, ZFPL1, RNF31, TBC1D1, YIPF5, PCSK1, SNCA, RCN3, TIAL1, TUBB, SSBP3, SYTL3
Column: srep17386-s2.xls-S5-Unnamed_76
Caption: Supplementary Tables

Genes (15): UHRF1, STX17, SF1, AFG2B, YKT6, PIK3AP1, TRABD, PHF12, PYM1, TK1, TJP2, UQCRH, PCSK2, TMEM160, RPL7L1
Column: srep17386-s2.xls-S5-Unnamed_77
Caption: Supplementary Tables

Genes (14): STX6, WWC2, PEG10, TMX1, UBE3C, SSU72, TNFAIP3, RRP12, PIGU, XPNPEP3, TLE1, VPS13D, SLC1A1, POLE4
Column: srep17386-s2.xls-S5-Unnamed_78
Caption: Supplementary Tables

Genes (14): TNS1, TMPRSS3, XPO4, PKN1, PGD, TCP11L1, PPP3CA, SMUG1, TRA2A, STX3, VPS37A, SMARCC2, ZNHIT2, WDR20
Column: srep17386-s2.xls-S5-Unnamed_79
Caption: Supplementary Tables

Genes (13): ZBTB7A, TRIB3, PROX1, TSC1, PLXNB1, PKN2, SUPT4H1, WDR6, TARDBP, YWHAQ, TRAK2, SPDEF, TNFRSF13B
Column: srep17386-s2.xls-S5-Unnamed_80
Caption: Supplementary Tables

Genes (13): TAX1BP3, POLRMT, ZNF184, TUBB2A, ZBTB7B, TSC2, POLR2L, TP53INP2, TAL1, NSD2, TRMT61B, PTP4A1, TOLLIP
Column: srep17386-s2.xls-S5-Unnamed_81
Caption: Supplementary Tables

Genes (13): ZNF207, TNFRSF13C, TXNDC9, POP4, TRIM11, ZSCAN18, PRRT2, ZNF23, TRIM32, UBL7, TDRD7, RAB2B, TSFM
Column: srep17386-s2.xls-S5-Unnamed_82
Caption: Supplementary Tables

Genes (13): TFAM, TRIP13, UPP1, ZWINT, TRIM41, UCKL1, RAB4A, TNS4, UCP2, PRKAG2, PTGS2, ZNF337, ZNF326
Column: srep17386-s2.xls-S5-Unnamed_83
Caption: Supplementary Tables

Genes (12): THAP5, VSNL1, USPL1, ZNF646, UBA1, RAP1GAP, PRPF6, PTPRN2, TRAPPC9, ZNF451, WNK1, ZFP64
Column: srep17386-s2.xls-S5-Unnamed_84
Caption: Supplementary Tables

Genes (10): UBR4, YWHAE, RASSF1, ZZZ3, PSMB4, WDR45, RAB26, TPM1, VSTM2L, TRIM26
Column: srep17386-s2.xls-S5-Unnamed_85
Caption: Supplementary Tables

Genes (9): WDR37, TRIP4, PSMD3, VCP, WDR77, TRMT61A, RBMX, RAP1A, YWHAG
Column: srep17386-s2.xls-S5-Unnamed_86
Caption: Supplementary Tables

Genes (8): YIPF3, UBA3, RNH1, PTTG1IP, VPS37B, UBE2B, YWHAQ, RAPGEF5
Column: srep17386-s2.xls-S5-Unnamed_87
Caption: Supplementary Tables

Genes (8): URGCP, VPS26A, YWHAZ, RBM3, RPA2, WIPI2, YIPF4, RAB24
Column: srep17386-s2.xls-S5-Unnamed_88
Caption: Supplementary Tables

Genes (8): ZC3H12A, USF2, ZC3H10, SCG2, RPLP2, ZBTB21, RALY, VPS37C
Column: srep17386-s2.xls-S5-Unnamed_89
Caption: Supplementary Tables

Genes (8): SEMA3A, VPS8, ZNF839, RBM14, ZMPSTE24, ZHX2, SCGN, WDR62
Column: srep17386-s2.xls-S5-Unnamed_90
Caption: Supplementary Tables

Genes (6): ZNF251, SERPINA3, WFS1, SH3BP2, ZBED5, RBM33
Column: srep17386-s2.xls-S5-Unnamed_91
Caption: Supplementary Tables

Genes (6): NELFE, SLC18A2, SERPINA4, ZSCAN32, ZNF408, ZNF226
Column: srep17386-s2.xls-S5-Unnamed_92
Caption: Supplementary Tables

Genes (5): SERPINA5, SNAP25, ZNF3, ZNF70, RHEB
Column: srep17386-s2.xls-S5-Unnamed_93
Caption: Supplementary Tables

Genes (161): ACACA, AP2M1, ABCD3, ANKRD27, AIF1L, ACSL4, AKTIP, AIFM3, ARL2, ABCF3, ALDH3A2, ADRB2, BBLN, ABI2, CSTPP1, ORAI1, ARHGDIA, DDX17, ABCE1, AKAP1, ABCF1, BTG1, AGTPBP1, IL1A, ETV7, ABHD10, ACTC1, ACADVL, BSG, ARIH1, FOXP1, ARHGAP19, DMPK, AKR1C1, ADAM9, CCDC88A, BCL2L13, CCL20, AAMP, ACD, ARL4D, AKAP8, ANK3, CDCA2, ADM, ASB2, ADAMTS1, ADAR, ANKRD11, ATXN2L, ACAP3, ABL1, BCL9L, AFTPH, ADAM19, APPBP2, ADIPOR1, A2M, ATRN, ATP5MF, ANKHD1, CD7, LLPH, AFF4, AIFM1, AGAP1, ALCAM, ANKRD22, CBX4, ANXA2, ACTR2, DNAJC7, ISL1, ABT1, ALG2, C5orf22, GCSH, B2M, ANAPC10, ANKS1A, ATG2B, ARGLU1, ATP6V1C1, AGRN, COLEC12, BST2, AKR1A1, CWC25, CLP1, ARID3A, ABLIM1, ACIN1, BTBD1, ADRA2A, ABLIM2, ALDOC, ACSS2, ARID3B, ARL5A, ACTN4, CCNG2, CD40, ADPGK, ACTB, ALS2, DNAL4, AFG3L2, ABAT, ACTL6A, ANGPT2, AIMP2, ANLN, FOXA3, ACAD8, ACTG1, AAGAB, ADRM1, ANP32E, AARS2, AKAP13, ACAT2, AAK1, CLNS1A, BCL3, AMD1, ACSM3, ARRB2, SPATC1L, AHCYL2, ATF3, CMSS1, ALAS1, BKGD, CCDC50, AGT, ABCC5, ACVR1, AATF, CBFA2T2, ALOX5AP, ARHGAP9, AARS1, AHR, AKIRIN2, MYG1, DBI, CCHCR1, ATP6V1H, ABI3, ATP6V1B2, PEX10, CADM1, CCNB1, ABHD5, BMX, ABTB2, ANAPC7, AKT1S1, ACTR5, E2F6, CDC45
Column: srep17386-s2.xls-S6-Unnamed_3
Caption: Supplementary Tables

Genes (170): CCM2, AP1G2, ALS2CL, ACVR1C, ABL2, AGTRAP, CCNDBP1, BSCL2, AP3B1, PEX13, CHMP7, ASPSCR1, AKAP12, DDX47, CXCL5, ACOX1, APBB1IP, COX7A2, ACLY, AURKB, DCP1B, CDC7, CLIC1, ATXN7L2, ANKS1A, ANKRD27, ASCC2, MTRES1, CTSC, C1RL, AKIRIN2, AKTIP, ENKD1, APLP2, BMAL1, ASB6, BMP1, ATF6B, CYLD, CARD6, AGFG1, ING4, CTSA, GORAB, CEP152, CDC45, ARL4A, ACSL3, LDB1, B3GNT2, ACTG1, ABCC3, CCL13, CAPZB, ACADSB, ARHGEF10L, BZW2, GUSB, HSPB2, EHD1, ACTL6A, FDPS, ATP5IF1, ALDH16A1, CXCR4, AFF1, FOXC1, CAND1, CKS2, BRD2, RMP64, ARFGAP3, ARRDC1, ADRB2, DNAJB9, IRF1, DLG3, DNAJB2, ARNT, ABR, ATP6V0E1, AIP, CASP1, BCAT1, BMP4, ACTR1A, CCL5, RIGI, GPAT4, ADD1, CDC14A, AKR1C2, NFIB, ACTR5, ATG9A, GEMIN7, CDK5RAP1, CCNL2, DYRK3, AREG, CCDC127, ARHGAP1, ARK2N, MACROH2A2, ADI1, MGME1, AMPD3, ARHGEF18, ADPGK, CDC5L, ADNP, ASPM, ANPEP, SSUH2, ARID5A, APH1A, ANAPC1, AGPS, RAB11A, ARID3B, ADIPOQ, ALG10B, CEP55, CDC6, CCT2, ACTR1B, ACTR3, CEBPG, ALDH6A1, RANBP10, AHSA1, CA9, GRK2, TRAPPC14, AGFG2, ACP5, IL1B, ARHGAP4, EIF4A3, ATF6, ADAMTS1, ADARB1, DUSP5, DEXI, ANKZF1, ADPRS, COL9A1, USF3, ASAH1, BDP1, BTG2, ACY1, ARAF, GMCL1, ERG28, ATF1, BNIP1, ARHGAP9, AKR1B10, DDX5, ACAD9, CDH1, BSDC1, CHRAC1, AZIN1, ANKRD12, CCNC, ORAI2, AHI1, ASH2L
Column: srep17386-s2.xls-S6-Unnamed_4
Caption: Supplementary Tables

Genes (173): CCT5, ERCC4, ARHGEF39, KLHDC2, HDHD5, ERI3, CCDC174, ANAPC10, PECR, BMS1, ACVR2B, CACYBP, BRD8, RIGI, CENPN, GRK3, ALDH2, DDX10, C6orf47, CP, DSTYK, HMGCR, ASB13, ASF1B, ARL6IP5, ADNP, ARHGAP5, H1-2, CHMP1A, ANG, GALNS, COG1, ARFGEF2, BAMBI, BRAP, ADIPOR2, CCNG2, MRPL58, AP1S1, AGFG2, CHPF, ARHGAP24, BCL10, AKT2, HERC5, CPSF1, DDR1, ERP44, ATP6AP1, CAND2, AURKAIP1, CHRNA1, LMNA, POLR1G, BMP7, CC2D1A, CCDC97, DEK, CCL20, ATP6V1G2, AHNAK, TEDC1, ANKFY1, HMGB1, AMOTL2, DCAF13, CHMP2A, ADAM19, SCAP, HMGN2, ATG3, ATP6V0D1, GADD45B, AGO1, AHCY, AHCTF1, APBA3, FHL1, ARHGEF1, ADAMTS5, BMP1, DDX23, PEX14, CHD9, CNOT7, APRT, ACP1, ARL6IP6, BLZF1, ATP5F1B, ARFRP1, MTHFR, CAP1, CENPB, CDK12, ORAI3, CDC7, BZW2, ADAM15, ESM1, ARRB1, CAPN7, BIRC6, TSEN2, AGGF1, AKR1C3, HSPB3, CIRBP, CBX3, CDC25A, MEAF6, DCP2, ARHGAP15, ANXA6, AQP3, FAT1, DLG4, C5AR1, CDC73, IL1R2, EFNB1, EIF2AK3, CDK5, BOLA1, CCT3, APOC1, CLASP1, ANTXR1, ANLN, ADAM10, CORO1C, ATP6V1E1, NLRC5, C1QBP, CENPE, AP4M1, ATF2, NFIC, B3GAT3, AFF3, AHCYL1, DUSP10, ATP7B, IFITM1, MACROH2A1, COPS2, MDM2, CBLL1, ASB7, ACOT8, ARAP1, C2, ACTR8, FKBP1A, ARL8B, BMAL1, ATXN3, CALR, ASS1, AOC3, CCDC88B, ANGPT2, ANKS4B, E2F2, AGR2, ATP5ME, BANF1, LSM11, ARAF, AIFM1, C18orf32, RAB11B, SMIM14
Column: srep17386-s2.xls-S6-Unnamed_5
Caption: Supplementary Tables

Genes (176): ANKRD13A, CCT4, IL1RN, CALR, BLVRB, CD36, BID, HOXB3, CRIP2, BAG5, DDX6, FNTB, CCDC86, NFIB, COG2, GFRA1, ANP32A, CRELD2, ADIPOR1, FANCA, AEBP2, PLK1, HERC6, CAP2, CFAP68, EIF2B1, DUSP23, PRMT5, CCL5, AP4B1, APBB2, CNOT1, ATG4C, BASP1, STIM1, BSDC1, JADE3, CDCA5, ADSS2, CCND2, ANXA9, SELENOP, CCHCR1, F10, AGO2, CPSF4, FOXF2, GPR183, CISH, IL13RA2, ATR, ARL6IP1, ATL3, PIM3, ALDOA, BANK1, ZFTRAF1, SREBF2, ATXN1, CHD8, CENPF, ACVRL1, CLN3, CNNM3, ATF3, GET3, AKAP8L, PEX16, CDC6, ARFRP1, BCAT2, DIS3L, C1R, HNRNPH1, DYNC1LI1, CABLES2, AKAP13, TSEN34, EFNB1, EIF1AD, CISD2, DUSP4, BIN1, AKR1B10, LETMD1, GBA1, ANAPC11, CAMTA2, ATP6V1F, ATP5PB, LMNB1, ATP6V1D, CADPS2, E2F3, MAPKAP1, KLHL42, ITPKA, EN2, ARPC4, ALDH2, INHBB, ATL1, AP1S2, BUB1, RAB11FIP1, APPL2, ARRB2, GNB1, BBC3, CDKN2A, CCM2, NFIX, ARHGAP27, CDC25C, CCNK, BCL2A1, FBXW5, CHMP1B, CTDP1, CANX, CD48, MTG1, AZGP1, BMAL2, BCCIP, CDC42SE1, BDKRB1, ANXA1, HMGCS1, ARHGEF2, BEND7, CREB1, CREB3L2, AKAP12, DHX40, CDIN1, COASY, CBX5, AFAP1L2, CCNL1, PRMT2, AURKA, RMC1, CRLS1, DCK, BBS4, COPS4, CHEK2, ATP2A2, MRPL38, BCAS2, DYNC1LI2, CLPB, ARPC3, HNRNPAB, POLR1G, DST, ENY2, JMJD6, CAPNS1, ARID1A, CDH1, BLZF1, AKAP11, CAD, ATP2B4, CDR2, IFT80, ADAM15, FZD5, CES1, CHCHD2, DPH3, ARL14, CLPTM1L, EDAR
Column: srep17386-s2.xls-S6-Unnamed_6
Caption: Supplementary Tables

Genes (172): CORO7, FANCB, BAZ1A, AVEN, LPP, C1R, ALG9, CDK5RAP1, ELOVL1, EIF3A, GLB1, CD8A, FOXA1, C19orf25, CTTNBP2NL, ANP32B, MIX23, IRF2, CCT5, PLK2, BCAS1, CDK13, G3BP1, EXOC1, OGDH, DMTN, MRPL24, BHLHE40, CLCN3, CNTNAP2, JADE1, DPP7, BIRC2, ARPC4, ATF6B, CXCL8, EDC3, CCNB1IP1, BTBD10, DNAJC21, IRAK2, CALU, IFI27, FBXL19, BIN2, NFIA, LCP1, CNNM3, ANAPC13, TSEN54, CSNK2A1, CHERP, VSIR, BAG3, CFL1, CRLS1, CKB, ELP2, AFG3L2, ANXA2, SSBP2, ATP2B1, IGSF9, DDX47, C9orf78, PRNP, ALG10B, ARID1B, C4BPB, DDX50, CDH11, GSS, ARMC6, E2F4, CD44, FXYD3, CDCA2, AHCY, CCND1, CREB3L1, AP1B1, DLD, DDX31, SLC35F6, ATP6V0A2, CEMIP, CACYBP, EIF2B2, DGCR2, KMT5A, AGO3, AXIN2, CTCF, FOXL1, AGR3, CNOT6, CPNE1, DAXX, DMTF1, METTL2A, MLST8, CENPA, FCMR, SNRPB, BEND3, GOPC, KLF10, BAZ1B, INTS6L, CEP350, ATIC, F3, UBL5, ATG2A, PEX19, CCNT1, ARF3, CAPG, COG3, GIT1, ATXN1L, ATF4, CPNE7, CCR7, APP, BLOC1S1, ATL3, BMP4, DBP, ASL, RMP64, B4GALT1, HOXA1, WASHC3, CD164, CUX1, GNB2, CAMTA1, DDX54, CDK7, APPL1, ROCK2, CYRIB, RAB11FIP2, CBS, CDCA7L, CNDP2, DGAT1, BIRC3, DNAJC30, CHMP2A, ATXN1, CDK1, HNRNPK, HOXC6, COL9A3, RFX1, ITSN1, CD34, CDCA3, ERCC1, ANXA3, GNA15, ATP6V0C, ARRDC3, CDK11A, NARF, FXN, ARHGAP32, HNRNPH2, DYNLT1, COPS6
Column: srep17386-s2.xls-S6-Unnamed_7
Caption: Supplementary Tables

Paper: PMC4671005 (part 6 of 8)
